Source: Rummagene, which extracts columns of genes from supplementary tables. Genes are given as human symbols even where the study used another organism, and not in the table's order.

Genes (146): AHNAK, AHNAK2, ARHGEF1, ATP5F1A, CALR, CBX3, CCT4, CLTC, CMC1, CORO1A, CSTB, DDX18, DDX21, DDX5, DEK, DHX9, DKC1, DNAJB1, DSP, DSTN, DYNLL1, EEF1G, EEF2, EFTUD2, EMD, ENO1, ERH, FBL, FHL2, FLNA, FN1, FSCN1, FUS, GAPDH, H1-5, H3C15, H4C1, HMGA1, HMGN2, HNRNPA2B1, HNRNPA3, HNRNPAB, HNRNPD, HNRNPF, HNRNPK, HNRNPL, HNRNPM, HNRNPU, HP1BP3, HRNR, HSP90AA1, HSP90AB1, HSP90B1, HSPA5, HSPA8, HSPA9, HSPD1, HYOU1, IBTK, ILF3, KCNMA1, KRT1, KRT10, KRT14, KRT16, KRT18, KRT19, KRT2, KRT5, KRT8, KRT9, LMNA, LMNB2, MACROH2A1, MATR3, MDH2, MYH9, NOLC1, NONO, NOP2, NPM1, NUCLEOLIN, NUP133, NUP35, NUP93, NUP98, PCBP1, PCMT1, PHF5A, PHGDH, PKM, PPIA, PPIB, PRDX1, PRKDC, PTBP1, RACK1, RAE1, RAN, RANBP2, RCC1, RPL10A, RPL11, RPL12, RPL13, RPL14, RPL15, RPL18, RPL18A, RPL19, RPL27, RPL3, RPL34, RPL35, RPL4, RPL6, RPL7A, RPLP2, RPS14, RPS16, RPS2, RPS28, RPS3, RPS3A, RPS6, RPS8, RSL1D1, S100A10, S100A11, SFPQ, SNU13, SNX9, SQOR, SQSTM1, SRSF3, SUPT16H, TFAM, TIMM50, TMPO, TOP1, TP53, TP53BP1, TUBB, TXN, UBTF, VIM
Column: pnas.2119644119.sd01.xlsx-Sheet1-Unnamed_3

Paper: PMC9173583
